Paper: PMC11702568 (part 2 of 5)
Source: Rummagene, which extracts columns of genes from supplementary tables. Genes are given as human symbols even where the study used another organism, and not in the table's order.

Column: media-1.xlsx-S5_PD_Inh_Depleted_Markers-Unnamed_0
Genes (1108): ABCA1, ABCC1, ABCC4, ABI1, ABTB3, ACADL, ACSL4, ACTN1, ADAM10, ADAM17, ADAM22, ADAM23, ADAMTS17, ADAMTS18, ADAMTS19, ADAMTS2, ADAMTS20, ADAMTS9, ADAP2, ADARB2, ADCY1, ADCY2, ADCY7, ADCY8, ADD3, ADGRB3, ADGRL3, ADRA1A, AFF1, AFF2, AHNAK2, AHR, AJAP1, AKAIN1, AKAP7, ALCAM, ALDH1A2, ALDH1L1, ALK, AMZ1, ANK2, ANK3, ANKDD1B, ANKRD18A, ANKRD26, ANKRD28, ANKRD29, ANKRD30BL, ANKS1B, ANO4, ANO6, ANOS1, ANTXR1, ANXA4, ANXA5, AP1S2, APBA2, APBB2, APC, ARFGEF3, ARHGAP12, ARHGAP18, ARHGAP20, ARHGAP28, ARHGAP29, ARHGAP31, ARHGAP42, ARHGAP5, ARHGEF4, ARHGEF6, ARL4C, ARMC9, ARSD, ASTN2, ATP10D, ATP11C, ATP1B1, ATP1B3, ATP2B4, ATP8A2, ATP9A, ATRNL1, ATXN7L3B, AUH, AVEN, AXIN1, B3GLCT, B4GALNT3, BAIAP3, BARD1, BASP1, BCAN, BCL11B, BICC1, BICD1, BIRC3, BLM, BMAL2, BMERB1, BMP3, BMP6, BMPER, BRINP1, BRINP3, BSCL2, BTBD10, BTC, C11orf58, C1QL1, C1orf21, C2orf80, C8orf34, CA2, CA8, CABP1, CACHD1, CACNA1A, CACNA1B, CACNA1I, CACNA2D1, CACNA2D2, CACNA2D3, CACNB2, CACNB4, CACNG4, CADM2, CALB1, CALD1, CALN1, CALY, CAMK1D, CAMK2A, CAMK4, CAMTA1, CAP2, CARMIL1, CBLN2, CCDC136, CCDC138, CCDC146, CCDC148, CCDC178, CCDC32, CCDC85A, CCDC92, CCK, CCND2, CCNJL, CCNYL1, CCPG1, CCSER1, CDC14B, CDC42SE2, CDCA7, CDCA7L, CDH10, CDH13, CDH18, CDH2, CDH7, CDH8, CDH9, CDHR3, CDK14, CDK6, CDKL5, CELF1, CELF2, CELF3, CELF4, CEMIP, CEP70, CERS6, CFAP161, CFAP44, CFAP47, CFAP54, CFAP91, CGNL1, CHL1, CHM, CHN1, CHRD, CHRM3, CHRM5, CHST11, CLEC2D, CLMP, CLSTN3, CLVS2, CMIP, CMYA5, CNBD1, CNKSR2, CNTN3, CNTN4, CNTN5, CNTN6, CNTNAP2, CNTNAP3, CNTNAP3B, CNTNAP4, CNTNAP5, COL12A1, COL19A1, COL25A1, COL4A1, COL4A2, COL6A1, COLGALT2, CPEB1, CPLX3, CPNE8, CRACD, CRACDL, CRACR2A, CREG2, CRTAC1, CRYBG3, CSGALNACT1, CSK, CSMD1, CSMD3, CTBP2, CTDSPL, CTNNA2, CTNND2, CTTNBP2, CTXND1, CUX2, CXADR, CXCL14, CYFIP2, DAAM2, DAB1, DACH1, DACH2, DAPK1, DCLK1, DCLK2, DCN, DECR1, DENND2A, DGKB, DGKD, DGKH, DHRSX, DIP2B, DKK2, DLG1, DLG2, DLGAP1, DLGAP2, DLGAP3, DMD, DNAAF4, DNAH11, DNAH14, DNAH5, DNAH9, DNAJC10, DNAJC21, DNER, DOCK10, DOCK11, DOCK3, DOCK9, DPP10, DPP6, DPY19L1, DPY19L2, DPYD, DPYSL2, DPYSL3, DRAM1, DSCAM, DUSP10, DYSF, EBNA1BP2, EDNRA, EEPD1, EFNA5, EFR3B, EGF, EGFR, ELAPOR2, ELFN1, ELL2, EML4, ENOX1, ENOX2, ENTPD3, EPB41, EPB41L2, EPB41L3, EPB41L4A, EPB41L5, EPHA3, EPHA4, EPHA5, EPS8, ERBB4, ERC1, ERC2, ERCC6, ESRRG, ETS1, ETV1, EVA1C, EXD3, EXOC6, EXT1, EYA4, EYS, F2R, FAM110B, FAM135A, FAM135B, FAM163A, FAM20A, FAM78B, FAR2, FBLN7, FBN2, FBXL2, FBXL7, FBXO17, FCHSD2, FGD4, FGF13, FGF2, FGF9, FHDC1, FIGN, FLRT2, FLRT3, FLT3, FMN1, FMNL2, FNBP1L, FNDC3A, FOXL2, FOXL2NB, FOXN3, FOXP2, FRAS1, FRMD3, FRMD4A, FRMD6, FRMPD1, FSTL4, FUT9, FXYD6, GAB1, GABBR2, GABRA1, GABRA2, GABRB2, GABRD, GABRG1, GABRG3, GABRQ, GAD1, GAD2, GALNT14, GALNT18, GALNT7, GALNTL6, GAP43, GAS7, GBE1, GCNT2, GDA, GDF7, GDPD1, GDPD5, GFRA1, GHR, GLCCI1, GLDN, GLG1, GLRA3, GNAL, GNAS, GNG12, GNG2, GNG4, GOLIM4, GPC3, GPC5, GPC6, GPD2, GPHN, GPI, GPM6A, GPR137C, GPR149, GPR161, GPR63, GPRC5A, GPRC5B, GPRIN3, GRB10, GREB1L, GREM2, GRIA2, GRIA3, GRIA4, GRID2, GRIK2, GRIK4, GRIN1, GRIN2A, GRIN3A, GRIP1, GRIP2, GRK3, GRM1, GRM4, GRM8, GRPR, GUCY1A1, GULP1, GXYLT2, GYG2, HACD1, HAPLN1, HAPLN4, HCN1, HCRTR2, HEATR3, HECW1, HECW2, HEG1, HES4, HIP1, HIPK2, HMGCR, HMGCS1, HPCAL4, HPSE, HPSE2, HRH1, HRH2, HS3ST2, HS3ST5, HS6ST2, HS6ST3, HTR1D, HTR1E, HTR2A, HTR4, ICA1, ICA1L, IGF1, IGFBP3, IGSF11, IGSF21, IGSF9B, IL12RB2, IL1RAP, IL1RAPL1, IL1RAPL2, IL6ST, ILDR2, INPP4B, INPP5F, INSYN2B, IQANK1, IQGAP2, IRS4, ISOC1, ITGA1, ITGA6, ITGA8, ITGA9, ITGAV, ITGB5, ITPR1, ITPR2, ITSN1, IVD, IVNS1ABP, JAK2, JAM2, JAM3, JAZF1, JPH1, KALRN, KAT6B, KATNAL1, KAZN, KCNAB3, KCNB1, KCNB2, KCNC2, KCNC4, KCND2, KCNF1, KCNH1, KCNH4, KCNH7, KCNIP2, KCNIP4, KCNJ3, KCNJ6, KCNK2, KCNMB2, KCNN2, KCNQ3, KCNQ5, KCNS3, KCTD1, KCTD15, KCTD8, KHDRBS2, KIAA0930, KIAA1217, KIF16B, KIRREL1, KIRREL3, KIT, KITLG, KLF12, KLF3, KLHDC8A, KLHL1, KLHL13, KLHL14, KLHL29, KLHL4, L3MBTL4, LAMP5, LANCL1, LANCL3, LARGE1, LAYN, LCORL, LDB2, LDLRAD4, LHFPL3, LHX6, LIFR, LIMCH1, LIMS1, LIN7A, LIPC, LMBRD1, LMO3, LNPEP, LOXL1, LPP, LRATD1, LRFN2, LRFN5, LRP8, LRRC38, LRRC4, LRRC7, LRRC8B, LRRC8C, LRRN1, LRRTM1, LRRTM3, LRRTM4, LRTM1, LSAMP, LTBP1, LUZP2, LYPD1, LYPD6B, MAF, MAGI1, MAGI2, MAGI3, MAMDC2, MAMLD1, MAP1LC3A, MAP3K13, MAP3K20, MAP3K5, MAP6, MAP7, MAPK8, MAPRE3, MARCKS, MARK1, MBP, MCAM, MCC, MCF2, MCTP1, MCUB, MDGA2, ME1, ME3, MEF2C, MEIS3, MEPE, MERTK, MEST, MFHAS1, MGAT4C, MICAL3, MID1, MINAR1, MINDY2, MITF, MKX, MME, MOXD1, MPPED2, MRAP2, MRE11, MRPS22, MSI2, MTR, MTSS1, MTUS1, MTUS2, MYADM, MYBPC1, MYH11, MYO16, MYO1B, MYO3B, MYO5B, MYO6, MYRFL, MYRIP, NAV3, NBAS, NBPF15, NCAM2, NCK2, NCOA3, NDST4, NECAB2, NEDD4L, NEFH, NEGR1, NELL2, NEO1, NETO1, NF2, NFIA, NFIB, NFIC, NFIX, NGLY1, NHS, NIBAN1, NIPAL1, NKAIN2, NKAIN3, NLGN1, NLN, NMNAT2, NMNAT3, NOTCH2, NPAS1, NPAS3, NPPC, NPY1R, NR3C2, NR6A1, NREP, NRG1, NRP1, NRSN1, NRXN1, NRXN3, NSUN6, NT5DC2, NT5DC3, NTM, NTRK2, NTRK3, NWD2, NXPH2, NYAP2, OCA2, ONECUT2, OPHN1, OSBPL10, OSBPL8, OTOGL, OVCH1, OXR1, P3H2, PAG1, PAK3, PALM2AKAP2, PAM, PAN3, PAPSS2, PARM1, PATJ, PAWR, PBX4, PCBP3, PCDH10, PCDH11X, PCDH15, PCDH17, PCDH7, PCDH9, PCSK5, PDCD4, PDE10A, PDE1A, PDE4B, PDE7B, PDGFC, PDGFD, PDGFRA, PDGFRL, PDSS1, PDZD2, PDZRN3, PEG10, PELI2, PEX5L, PGAP4, PHACTR1, PHACTR2, PHLDB2, PHLPP1, PHTF2, PHYHIPL, PID1, PIP5K1B, PITPNC1, PITPNM3, PKNOX2, PKP2, PKP4, PLA2G4C, PLA2R1, PLAGL1, PLCB1, PLCB4, PLCE1, PLCH1, PLCL1, PLCXD3, PLD5, PLEKHA5, PLPPR1, PLXDC1, PLXNA4, PNMA6F, POSTN, POU3F4, PPARGC1A, PPFIA2, PPM1H, PPM1L, PPP2R1B, PPP2R2B, PPP2R2C, PPP4R4, PRELID2, PREX2, PRICKLE1, PRKAR1B, PRKCA, PRKCB, PRKCE, PRKCG, PRKD1, PRKG2, PRMT8, PROX1, PRR16, PRRG1, PRRX1, PSD3, PSEN1, PTGER4, PTGFRN, PTK2B, PTPN13, PTPRB, PTPRD, PTPRE, PTPRF, PTPRK, PTPRM, PTPRN2, PTPRO, PTPRT, PTPRZ1, PVALB, PXDNL, QRFPR, RAB27A, RAB27B, RAB3B, RAB3IP, RAB8B, RALYL, RAP1GAP2, RAP1GDS1, RAPGEF4, RAPGEF5, RAPGEF6, RARB, RASA1, RASAL1, RASGRF2, RASGRP1, RASSF3, RASSF4, RBM20, RBMS1, RBMS3, RELN, REPS1, RERE, RERG, RFTN1, RGS5, RGS6, RGS9, RHOBTB3, RIMBP2, RIN2, RIPOR2, RNF115, RNF144B, RNF182, ROBO1, ROR1, ROR2, RORA, RPH3AL, RPS6KA2, RPS6KA3, RRAS2, RSPO3, RSU1, RUNX1T1, RUNX2, RXRA, RYR3, SACS, SAMD3, SAMD5, SASH1, SBF2, SCD5, SCML4, SCN1A, SCN1B, SCN3B, SCN7A, SCN9A, SCNN1G, SDK1, SDK2, SEC14L1, SEL1L3, SEM1, SEMA3A, SEMA5A, SEMA6A, SEMA6D, SERPINI1, SEZ6, SFMBT2, SGCD, SGCZ, SGK1, SGSM1, SGTB, SH3D19, SH3GL3, SH3RF3, SHC2, SHF, SHISA6, SHISA9, SHISAL1, SHROOM3, SIK2, SIPA1L1, SIRAL1, SKAP2, SLA, SLC12A2, SLC17A8, SLC1A2, SLC1A3, SLC20A2, SLC22A15, SLC24A3, SLC24A4, SLC25A43, SLC25A48, SLC27A6, SLC29A3, SLC30A10, SLC30A3, SLC35D4, SLC35F1, SLC35F4, SLC36A1, SLC38A1, SLC39A10, SLC47A1, SLC4A4, SLC4A7, SLC5A8, SLC60A1, SLC66A3, SLC6A1, SLC6A16, SLC7A14, SLC7A2, SLC7A8, SLC8A1, SLCO3A1, SLCO5A1, SLIT2, SLITRK1, SLITRK2, SLITRK5, SMARCA2, SMOC2, SMYD3, SNAP25, SNCA, SND1, SNED1, SNTG1, SORBS1, SORCS1, SORCS2, SORCS3, SOX13, SOX5, SOX6, SPARCL1, SPATA13, SPC25, SPECC1, SPOCK3, SPON1, SPPL2A, SRRM4, SSBP2, SSBP3, SST, ST3GAL1, ST6GALNAC5, ST8SIA6, STARD13, STAT5B, STIM1, STK10, STK32B, STX12, STX3, STXBP4, STXBP6, STYK1, SULF1, SUSD1, SV2C, SVIL, SYBU, SYDE2, SYN2, SYN3, SYNDIG1, SYNE1, SYNPR, SYT1, SYT11, SYT14, SYT5, SYTL5, TAC1, TAC3, TACR1, TAFA4, TAFA5, TANC2, TASP1, TBC1D4, TBL1X, TCF7L1, TCIM, TCP11L1, TDRD3, TDRD9, TEAD1, TEK, TENM1, TENM2, TGFB2, TH, THRB, THSD7A, THSD7B, TIAM1, TJP1, TLE3, TLK1, TLL2, TLN2, TM6SF1, TMEFF1, TMEM108, TMEM117, TMEM132C, TMEM132D, TMEM132E, TMEM150C, TMEM178B, TMEM200A, TMEM45A, TMEM47, TMEM59L, TMEM65, TMSB4X, TMTC1, TMTC2, TMX4, TNPO1, TNR, TNRC6B, TOM1L1, TOP6BL, TOX, TOX2, TOX3, TP63, TPD52, TPD52L1, TRERF1, TRHDE, TRIM14, TRIM9, TRMT9B, TRPA1, TRPC3, TRPC4, TRPC5, TRPC6, TRPC7, TSHZ1, TSHZ3, TSPAN18, TSPAN33, TSPAN5, TSPAN7, TSPAN9, TTC12, TTC39C, TUBA1A, TUBB3, UCHL1, ULK4, UNC13C, UNC5A, UNC5C, USP31, UTRN, VAT1L, VAV3, VOPP1, VSTM2B, VSTM2L, VWC2, WFS1, WIPF3, WLS, WNT7B, WSCD1, WSCD2, WWP1, XKR4, YEATS2, YPEL1, ZBBX, ZBTB1, ZBTB16, ZBTB20, ZBTB46, ZC3H12C, ZEB1, ZFHX3, ZFPM2, ZFR2, ZMIZ1, ZNF229, ZNF423, ZNF439, ZNF519, ZNF536, ZNF559, ZNF69, ZNF709, ZNF730, ZNF804A, ZPBP

Column: media-1.xlsx-S12_NDD_NC_Microglia10_DEGs-gene
Genes (2309): A2M, AAMDC, ABAT, ABCB7, ABCC1, ABHD14A, ABHD18, ABHD3, ABI1, ABL1, ABR, ACAP2, ACAP3, ACBD3, ACBD6, ACER3, ACIN1, ACSL1, ACSL3, ACSL6, ACTG1, ACTR10, ACTR1A, ACTR3, ACVR1, ACYP2, ADAM10, ADAM17, ADAM22, ADAM23, ADAM28, ADAM9, ADAP1, ADARB1, ADCY7, ADD1, ADH5, ADIPOR2, ADK, ADNP, ADPGK, AEBP2, AFDN, AFF1, AFF4, AFG2A, AFTPH, AGAP1, AGFG1, AGO3, AGPS, AHCTF1, AHI1, AHR, AIDA, AIF1, AK2, AKAP10, AKAP13, AKAP8L, AKT3, ALMS1, ALOX5, ALPK1, ALS2, AMD1, AMMECR1L, AMPD3, ANAPC1, ANAPC16, ANAPC4, ANK2, ANKFY1, ANKHD1, ANKRD10, ANKRD11, ANKRD12, ANKRD17, ANKRD36, ANKRD36C, ANKRD44, ANKS1A, ANLN, ANP32A, ANXA5, AOAH, AOPEP, AP2A1, AP2B1, AP2M1, AP3B1, APAF1, APBB1IP, APLP1, APLP2, APOC1, APOE, APP, APPL2, AQR, ARAP1, ARB2A, AREL1, ARFGAP3, ARFGEF1, ARFGEF2, ARFGEF3, ARFIP1, ARGLU1, ARHGAP12, ARHGAP15, ARHGAP17, ARHGAP21, ARHGAP22, ARHGAP24, ARHGAP25, ARHGAP26, ARHGAP27, ARHGAP32, ARHGDIG, ARHGEF18, ARHGEF40, ARHGEF7, ARID1A, ARID1B, ARID2, ARID3A, ARID4B, ARID5B, ARIH1, ARK2N, ARL15, ARL17B, ARL2, ARL5A, ARL6IP1, ARL6IP5, ARMC1, ARMH3, ARNT, ARPC1B, ARPC2, ARPC5, ARRB2, ARSB, ASB7, ASCC3, ASH1L, ASXL1, ASXL2, ATAD2B, ATE1, ATF1, ATF2, ATF6, ATF7, ATF7IP, ATF7IP2, ATG10, ATG16L1, ATG3, ATG4C, ATG5, ATG7, ATL1, ATL3, ATM, ATOSA, ATP10D, ATP11A, ATP11B, ATP11C, ATP1A3, ATP1B1, ATP2B2, ATP5F1A, ATP5IF1, ATP5MG, ATP5MK, ATP5PF, ATP6AP1, ATP6V0A1, ATP6V0B, ATP6V0C, ATP6V0E1, ATP6V0E2, ATP6V1F, ATP6V1G1, ATP8B4, ATP9B, ATR, ATXN1, ATXN2, ATXN7, ATXN7L1, AUP1, AUTS2, AVL9, B2M, B3GALNT2, B3GAT2, B3GNT5, B4GAT1, BABAM2, BACH1, BAG3, BANP, BAZ1A, BAZ1B, BAZ2A, BAZ2B, BBS9, BBX, BCAS3, BCKDHB, BCL2, BCL6, BCOR, BDP1, BEX3, BEX4, BHLHE41, BICD2, BID, BIRC6, BLCAP, BLNK, BLZF1, BMAL1, BMERB1, BMP2K, BNC2, BNIP2, BPTF, BRAF, BRCC3, BRD1, BRD10, BRD4, BRD7, BROX, BRSK1, BRSK2, BRWD1, BTAF1, BTBD1, BTBD7, BTBD9, BTG1, BTRC, BZW1, C18orf32, C19orf25, C1QA, C1QB, C1QC, C1orf159, C2CD3, C2CD5, C3, CA5B, CAB39, CACNA1A, CACNA1E, CACNB4, CACUL1, CADM3, CALB2, CALM1, CALM2, CALM3, CALN1, CALY, CAMK2B, CAMK2N1, CAMK2N2, CAMKMT, CAMSAP2, CAP1, CAPN7, CAPZB, CARTPT, CAST, CBFB, CBL, CBR4, CCAR1, CCDC117, CCDC136, CCDC174, CCDC66, CCDC7, CCDC85B, CCDC88A, CCDC93, CCK, CCNC, CCND3, CCNH, CCNK, CCNL1, CCNL2, CCNT1, CCNT2, CCNY, CCT7, CD164, CD200, CD2AP, CD47, CD58, CD74, CD84, CD86, CDC123, CDC14B, CDC16, CDC42BPB, CDC42SE1, CDC42SE2, CDC73, CDH13, CDIN1, CDK12, CDK13, CDK14, CDK17, CDK19, CDK5RAP2, CDK6, CDK8, CDKAL1, CDKN2D, CDRT4, CDYL, CEBPA, CEBPB, CEBPD, CELF1, CELF2, CEMIP2, CENATAC, CEND1, CENPC, CENPP, CEP170, CEP350, CEP70, CEP83, CEP85L, CEPT1, CFDP1, CFL1, CFLAR, CHCHD3, CHD1, CHD2, CHD6, CHD7, CHD9, CHFR, CHGB, CHIC2, CHKA, CHL1, CHORDC1, CHPT1, CHST11, CHST15, CHSY1, CHSY3, CISD1, CKB, CKLF, CKS2, CLASP1, CLASRP, CLCN4, CLEC16A, CLIC4, CLINT1, CLIP1, CLIP3, CLK1, CLPB, CLSTN3, CLTB, CLTC, CLU, CMC1, CMIP, CMSS1, CMTM6, CNOT1, CNOT10, CNOT2, CNOT4, CNOT6, CNOT6L, CNOT7, CNR1, CNTLN, CNTN1, CNTNAP2, CNTRL, COA1, COG5, COLGALT1, COMMD1, COMMD10, COP1, COPA, COPS7B, CORO1C, COX4I1, COX6A1, COX7C, COXFA4, CPE, CPEB3, CPEB4, CPED1, CPLX1, CPM, CPNE1, CPNE6, CPNE8, CPQ, CPSF6, CPSF7, CREB1, CREB3L2, CREBBP, CREBRF, CREBZF, CREG1, CRK, CRLF3, CRLS1, CRY1, CSF1R, CSF3R, CSGALNACT1, CSNK1A1, CSNK1D, CSNK1G1, CSTPP1, CTBP2, CTDSP2, CTDSPL2, CTNNA1, CTNNBL1, CTNND1, CTR9, CTSC, CTSH, CTSS, CTSZ, CTTNBP2, CTTNBP2NL, CUL1, CUL3, CUL4A, CUX1, CWC22, CWC27, CWF19L2, CXCL14, CYB5R4, CYBA, CYBB, CYBC1, CYFIP1, CYP46A1, CYRIB, CYTH1, DAGLB, DAP3, DAPK1, DAZAP1, DCAF1, DCAF10, DCAF13, DCAF5, DCAF6, DCLRE1C, DCUN1D4, DDX10, DDX17, DDX21, DDX24, DDX39B, DDX3X, DDX3Y, DDX46, DDX5, DDX50, DDX55, DENND1A, DENND2B, DENND3, DENND4A, DENND4C, DENND5A, DGKG, DHRSX, DHX15, DIAPH1, DIAPH2, DIP2B, DIPK1B, DIS3L2, DISC1, DISP1, DKK3, DLG1, DLG2, DLGAP2, DMTF1, DMXL2, DNAAF9, DNAJB1, DNAJB6, DNAJC1, DNAJC13, DNAJC2, DNAJC3, DNAJC6, DNAJC9, DNER, DNM1, DNM2, DNMT3A, DOC2A, DOCK10, DOCK11, DOCK2, DOCK4, DOCK5, DOCK8, DOK6, DOP1A, DPP6, DPYD, DR1, DRAM2, DSCAM, DSE, DST, DSTN, DTNB, DTNBP1, DUSP10, DUSP22, DYM, DYNC1I1, DYNC2I1, DYNLL1, DYNLL2, DYRK1A, E2F3, EBI3, ECPAS, EED, EEF1D, EEFSEC, EFHD2, EFR3B, EHBP1L1, EHD4, EHMT1, EID1, EIF1B, EIF2A, EIF2AK3, EIF3A, EIF3B, EIF3E, EIF3F, EIF3H, EIF4G3, EIF5A, EIF5B, EIPR1, ELAPOR2, ELAVL1, ELF1, ELF2, ELL2, ELMO1, ELMOD1, ELOVL5, ELP2, ELP4, EMC2, EML4, EMSY, ENDOD1, ENO2, EP300, EP400, EPB41L2, EPB41L3, EPC1, EPC2, EPHX1, EPS15, EPS8, EPSTI1, ERBIN, ERC1, ERCC5, ERICH1, ERO1B, ERP29, ERP44, ETF1, ETV5, ETV6, EVI5, EWSR1, EXOC4, EXOC6B, EXT1, EYA3, FAF1, FAIM2, FAM107B, FAM120AOS, FAM133B, FAM135A, FAM13A, FAM13B, FAM168A, FAM169A, FAM193A, FAM222B, FAM76B, FAM91A1, FARP2, FARS2, FASTK, FBH1, FBXL17, FBXL18, FBXO11, FBXO38, FBXO42, FBXO44, FBXW11, FBXW4, FCGBP, FCHO2, FCHSD2, FER, FERRY3, FEZ2, FGD4, FGL2, FHIT, FHL1, FIG4, FIP1L1, FKBP15, FKBP5, FLCN, FLI1, FMN1, FMNL1, FMNL2, FMNL3, FMR1, FNBP1, FNBP1L, FNBP4, FNDC3A, FNDC3B, FNIP1, FNIP2, FOCAD, FOXJ3, FOXN2, FOXN3, FOXO3, FOXP1, FOXP2, FRA10AC1, FRG1, FRMD4A, FRMD4B, FRRS1L, FRS2, FRYL, FTO, FUBP1, FUS, FUT8, FXR1, FYB1, G2E3, G3BP2, GAB1, GAB2, GAB3, GABARAPL2, GABBR1, GABRA1, GABRB2, GAD1, GAD2, GALNT1, GALNT10, GALNT2, GANC, GAPDH, GAPVD1, GAREM1, GARRE1, GATAD2A, GATAD2B, GBA2, GBE1, GBF1, GCA, GCNT2, GDI1, GFRA2, GGNBP2, GHITM, GIGYF2, GK, GK5, GLB1, GLDN, GLIPR1, GLO1, GLRX3, GMDS, GNA12, GNA13, GNAI2, GNAI3, GNAL, GNAS, GNB4, GNB5, GNG3, GNG7, GNL1, GNPAT, GOLGA4, GOLGB1, GOLPH3, GON4L, GOT1, GPAA1, GPATCH2L, GPATCH8, GPBP1, GPBP1L1, GPC1, GPCPD1, GPHN, GPI, GRAMD4, GRB2, GRIA1, GRIA4, GRID2, GRK3, GRK5, GRN, GSAP, GSK3B, GSN, GTF2H1, GTPBP1, GUCY1A1, GUCY1B1, H2AC6, H2AZ2, HACD3, HACL1, HADHB, HAVCR2, HBP1, HCFC2, HCLS1, HDAC4, HDAC8, HDAC9, HEATR1, HEATR5A, HELZ, HERC3, HERC4, HERC5, HERPUD1, HEXA, HEXB, HIBCH, HIF1A, HIP1, HIPK3, HIRA, HIVEP3, HLA-A, HLA-B, HLA-C, HLA-DMA, HLA-DRA, HLA-E, HLCS, HM13, HMBOX1, HMGCR, HMOX1, HNRNPA2B1, HNRNPC, HNRNPD, HNRNPH1, HNRNPH2, HNRNPL, HNRNPU, HOOK3, HP1BP3, HPS3, HRH2, HS3ST4, HSD17B11, HSD17B4, HSP90AA1, HSP90AB1, HSPA1A, HSPA1B, HSPA2, HSPA4L, HSPA8, HSPB1, HSPBAP1, HSPD1, HSPH1, HTT, HUWE1, HYCC2, IARS1, IBTK, IDE, IDH1, IDS, IFI16, IFNGR1, IFNGR2, IGBP1, IGF2R, IGSF21, IKZF1, IL17RA, IL1RAP, IL1RAPL1, IL4R, IL6ST, ILF3, IMMP1L, IMMP2L, INA, INO80, INO80D, INPP4A, INPP5B, INPP5D, INPP5F, INTS10, INTS12, INTS3, INTS4, INTS6, INTS7, INTU, INVS, IPCEF1, IPMK, IPO11, IQCB1, IQGAP1, IQSEC3, IRAG2, IRAK3, IRF8, ISCU, IST1, ITCH, ITGB1, ITGB3BP, ITM2C, ITPR1, ITPR2, ITPRID2, ITSN2, IVNS1ABP, IWS1, JADE2, JAK2, JAK3, JARID2, JAZF1, JMJD1C, JMJD6, JUNB, KANSL1, KANSL1L, KANTR, KAT2B, KAT6A, KATNBL1, KCMF1, KCNC2, KCND2, KCNIP4, KCNJ5, KCNK13, KCNMA1, KCNQ1, KCNQ3, KCTD16, KCTD20, KDM2A, KDM3A, KDM3B, KDM4B, KDM4C, KDM5A, KDM5C, KDM6A, KDM7A, KHDC4, KHDRBS1, KHDRBS2, KHDRBS3, KIAA0753, KIAA0825, KIF13B, KIF16B, KIF20B, KIF21A, KIF3A, KIF5A, KIF5B, KIFBP, KLC1, KLF3, KLHL18, KLHL2, KLHL20, KLHL5, KLHL6, KMT2A, KMT2C, KMT2E, KPNA1, KPNA4, KPNA5, KPNA6, KRCC1, KTN1, L3MBTL4, LACTB, LAMTOR4, LAPTM5, LARP1B, LARP4, LARP4B, LAT2, LBR, LCOR, LCORL, LDHB, LDLRAD4, LEMD2, LEMD3, LHFPL2, LIMS1, LINC02798, LIPA, LIX1L, LMBR1L, LMO2, LONRF2, LPAR1, LPAR6, LPCAT2, LPCAT3, LPP, LRBA, LRCH1, LRCH3, LRIF1, LRMDA, LRP1B, LRRC37A3, LRRC41, LRRC69, LRRC7, LRRC8C, LRRC8D, LRRFIP1, LRRFIP2, LRRK1, LRRK2, LRRTM2, LSG1, LSM14A, LUC7L3, LY6H, LYN, LYRM4, LYST, MACF1, MACO1, MACROD2, MACROH2A1, MAD1L1, MAF, MAFB, MAGED1, MAGEE1, MAGOH, MAGT1, MAIP1, MALT1, MAML2, MAML3, MAN1A1, MAN1C1, MAN2A1, MANBA, MAP1A, MAP1B, MAP1LC3A, MAP2K5, MAP3K1, MAP3K2, MAP3K20, MAP3K3, MAP3K4, MAP3K5, MAP4K3, MAP4K4, MAP4K5, MAP7D2, MAP9, MAPK14, MAPK8, MAPKAP1, MAPKAPK2, MAPKBP1, MARK2, MARK3, MAST1, MAST2, MAVS, MAX, MB21D2, MBD2, MBD3, MBD5, MBIP, MBNL1, MBNL2, MBP, MCCC1, MCF2L, MCMBP, MCPH1, MCTP1, MCU, MDH2, MDM2, MDM4, MDN1, MED12L, MED13, MED13L, MED15, MED17, MED26, MED27, MED4, MEF2A, MEGF10, MEGF8, MERTK, METAP2, METTL15, METTL25, METTL9, MFF, MFSD11, MGAT1, MGAT4A, MGAT5, MGST2, MIA2, MIDEAS, MIDN, MIF, MIGA1, MIMS1, MINK1, MIS18BP1, MITD1, MITF, MKLN1, MKNK1, MKNK2, MLH1, MLLT10, MLLT11, MLLT6, MLXIP, MNAT1, MOAP1, MOB1A, MOB4, MON2, MORC2, MORC3, MORF4L1, MPHOSPH8, MRPL1, MRPS11, MRPS28, MRPS31, MRTFA, MS4A6A, MSH3, MSH6, MSL2, MSMO1, MSN, MSR1, MSRA, MT2A, MTAP, MTCL2, MTFR1, MTHFD1L, MTHFD2L, MTMR14, MTMR3, MTOR, MTR, MTRR, MTSS1, MTUS1, MXD4, MYCBP2, MYH9, MYLIP, MYO1E, MYO1F, MYO9B, MYOF, MYRIP, N4BP1, N4BP2L1, N4BP2L2, NAA15, NAA16, NAA25, NAA30, NAA35, NAA50, NAALADL2, NAF1, NAIP, NAMPT, NAP1L2, NAP1L3, NAPB, NARF, NARS2, NAT14, NAV3, NBAS, NCAM1, NCDN, NCK2, NCKAP5, NCKAP5L, NCOA1, NCOA2, NCOA3, NCOA6, NCOR1, NCOR2, NDC1, NDEL1, NDFIP1, NDRG3, NDRG4, NDUFAF5, NDUFB3, NDUFC2, NDUFS5, NECTIN3, NEDD4L, NEDD8, NEDD9, NEFH, NEFL, NEK1, NEK7, NEK9, NENF, NF1, NF2, NFAT5, NFATC2, NFATC3, NFE2L2, NFIA, NFIC, NFKB1, NFKBIA, NFX1, NFYA, NGLY1, NHLRC2, NHSL1, NINJ1, NIPBL, NKTR, NLGN4X, NLK, NMRK1, NOC3L, NOL10, NOL11, NOL4L, NOL8, NOP2, NOP58, NOTCH2, NPC1, NPDC1, NPIPB5, NPL, NPTXR, NR3C1, NRCAM, NRDC, NRDE2, NRF1, NRIP1, NRP2, NRSN2, NRXN1, NRXN2, NSD1, NSD3, NSG1, NSG2, NSMAF, NSMCE2, NSRP1, NSUN6, NT5C2, NTRK2, NUBPL, NUDT3, NUDT9, NUFIP2, NUMA1, NUMB, NUP107, NUP133, NUP153, NUP160, NUP214, NUP42, NUP54, NUP58, NUP93, NUP98, NXF1, NXN, ODR4, OFD1, OGT, OLFM1, OLR1, OPA1, ORC2, OSBPL11, OSBPL3, OSBPL9, OSER1, OSTF1, OTUD3, OTUD4, OTUD7A, OTULINL, OXCT1, OXSR1, P2RX7, P2RY12, P4HA1, P4HTM, PABPC1, PABPC4, PACS1, PACS2, PACSIN2, PADI2, PAG1, PAK2, PAK3, PALD1, PALM2AKAP2, PAM, PAN3, PANK2, PAPOLA, PAPOLG, PARL, PARN, PARP14, PARP4, PARP9, PARVG, PATJ, PAXBP1, PBRM1, PBX3, PCBP1, PCCA, PCDH17, PCF11, PCID2, PCNX1, PCP4, PCSK1N, PCSK5, PCSK7, PDCD10, PDE1C, PDE2A, PDE3B, PDE4B, PDE4D, PDE8A, PDGFC, PDS5A, PDSS2, PDXDC1, PEAK1, PEBP1, PELI1, PELI2, PER1, PER2, PEX2, PFKFB3, PGAM1, PGM3, PGRMC1, PHACTR2, PHAF1, PHC2, PHC3, PHF2, PHF20, PHF21A, PHIP, PHKB, PHLPP1, PHTF2, PHYKPL, PIAS1, PIBF1, PICALM, PIGL, PIGN, PIK3C2A, PIK3CA, PIK3CB, PIK3CD, PIKFYVE, PIM1, PIP4K2A, PIP5K1A, PITPNA, PITPNB, PJA2, PKD2, PKM, PKN2, PLAGL1, PLCG2, PLCL2, PLD1, PLD3, PLEKHA2, PLEKHO1, PLOD3, PLPPR4, PLSCR1, PLXDC2, PLXND1, PML, PMM2, PNISR, PNMA8A, PNN, PNPT1, POGZ, POLA1, POLK, POM121C, POU2F1, POU2F2, PPA2, PPARD, PPARG, PPARGC1B, PPAT, PPDPF, PPFIA1, PPHLN1, PPIA, PPIG, PPIL4, PPIP5K2, PPM1B, PPM1D, PPP1CB, PPP1R12A, PPP1R12B, PPP2R1A, PPP2R2A, PPP2R3C, PPP2R5A, PPP2R5E, PPP3CC, PPP3R1, PPP4R1, PPP4R3A, PPP6R2, PPP6R3, PRCC, PRDM1, PRDM11, PRDM2, PRDX6, PREPL, PREX1, PRIM2, PRKAB1, PRKAG2, PRKAR1A, PRKAR2A, PRKCB, PRKD3, PRKN, PRKRIP1, PRP4K, PRPF18, PRPF3, PRPF38B, PRRC2C, PSEN1, PSIP1, PSMA1, PSMA2, PSMA3, PSMB7, PSMC5, PSMD1, PSME4, PSPC1, PTAR1, PTBP2, PTBP3, PTEN, PTGES3, PTK2, PTP4A2, PTPN12, PTPN13, PTPN2, PTPRC, PTPRE, PTPRJ, PTPRN, PTTG1IP, PUM1, PUM2, PUM3, PURB, PVALB, PYGB, QKI, QTMAN, QTRT2, R3HCC1L, R3HDM2, RAB10, RAB12, RAB1A, RAB21, RAB28, RAB31, RAB33B, RAB3A, RAB3C, RAB40C, RAB43, RAB5A, RAB6A, RAB7A, RAB8B, RABGAP1L, RABGEF1, RAD51B, RAF1, RALBP1, RALGAPA1, RALGAPA2, RALGAPB, RALGPS2, RALY, RALYL, RANBP2, RANBP3, RANBP9, RAP1A, RAP1B, RAP1GAP2, RAPGEF1, RAPGEF2, RAPGEF6, RARS2, RASA1, RASA3, RASAL2, RASSF2, RASSF4, RASSF8, RB1, RBBP5, RBBP6, RBFOX1, RBL2, RBM25, RBM26, RBM27, RBM28, RBM33, RBM39, RBM47, RBM5, RBM6, RBPJ, RC3H1, RC3H2, RCBTB2, RCC2, RCHY1, RCN2, RCOR1, RCOR3, RCSD1, RDH11, RECK, REEP1, REEP5, REL, RELCH, RELN, REPS1, RERE, RESF1, REST, REV3L, RFFL, RFWD3, RFX3, RFX7, RGL1, RGS16, RHBDD2, RHBDF2, RHOA, RHOT1, RIC1, RINT1, RIOK3, RLF, RNASEK, RNASET2, RNF111, RNF114, RNF115, RNF121, RNF13, RNF130, RNF138, RNF144B, RNF145, RNF149, RNF166, RNF169, RNF19A, RNF208, RNF213, RNF216, RNF217, RNF38, RNF4, RNF8, RNGTT, ROCK1, RPE, RPL27A, RPRD1B, RPRD2, RPS19, RPS6KA1, RPS6KA3, RPS6KC1, RPS9, RPTOR, RRBP1, RREB1, RRN3, RSPRY1, RSRC1, RSRP1, RSU1, RTF2, RTL8C, RTN3, RUBCNL, RUFY1, RUNX1, RUNX2, RXFP1, RYBP, S100A6, SAFB2, SAMD4A, SAMD4B, SAMHD1, SAMSN1, SAMTOR, SAP130, SAP30BP, SARNP, SART1, SART3, SAT1, SBF2, SBNO1, SCAF11, SCAF4, SCAMP1, SCAMP5, SCAPER, SCD5, SCFD1, SCFD2, SCG2, SCG3, SCG5, SCLT1, SCMH1, SCN1A, SCN2B, SCOC, SDCCAG8, SDHA, SDK1, SEC11A, SEC14L1, SEC22B, SEC24A, SEC24B, SEC24D, SEC31A, SEC61A1, SEC62, SELENOM, SELENOS, SEM1, SEMA3C, SEMA4D, SEMA5A, SENP5, SENP6, SENP7, SERBP1, SERGEF, SERINC1, SERINC3, SERINC5, SERP1, SERPINB6, SERPINB9, SERTAD2, SESN1, SET, SETBP1, SETD2, SETD3, SETD5, SETD7, SETX, SEZ6, SEZ6L2, SF3B1, SF3B5, SFMBT2, SFPQ, SFSWAP, SFT2D2, SGK1, SGMS1, SGTB, SH2B3, SH3BGRL2, SH3BP2, SH3GLB1, SH3KBP1, SH3RF1, SH3RF3, SH3TC1, SHISA9, SHOC2, SHPRH, SHQ1, SHTN1, SIK3, SIMC1, SIPA1L1, SIPA1L2, SIPA1L3, SKAP2, SKI, SKP1, SLAIN2, SLC11A2, SLC12A5, SLC12A6, SLC1A2, SLC1A3, SLC22A17, SLC24A2, SLC25A13, SLC25A26, SLC25A28, SLC25A32, SLC25A5, SLC2A5, SLC30A5, SLC30A7, SLC32A1, SLC35D4, SLC35E2B, SLC35E3, SLC35F3, SLC35F5, SLC38A1, SLC38A2, SLC39A10, SLC39A11, SLC39A6, SLC41A3, SLC4A7, SLC4A8, SLC60A2, SLC6A1, SLC6A17, SLC71A2, SLC7A8, SLC8A1, SLC9A9, SLCO2B1, SLMAP, SLTM, SLX4IP, SMAD3, SMAD4, SMAD5, SMAD7, SMAP2, SMARCAD1, SMARCAL1, SMARCC1, SMARCE1, SMC4, SMC5, SMCHD1, SMG1, SMG6, SMG7, SMU1, SMURF1, SMURF2, SMYD3, SNAP23, SNAP25, SNCB, SNCG, SND1, SNF8, SNRNP70, SNRPC, SNRPN, SNU13, SNW1, SNX1, SNX19, SNX2, SNX24, SNX29, SNX9, SOAT1, SOCS6, SOD2, SON, SOS1, SOS2, SOX5, SP100, SP3, SP4, SPAG9, SPATA13, SPATA6, SPATS2, SPATS2L, SPCS1, SPECC1, SPECC1L, SPEN, SPG11, SPI1, SPIDR, SPINT2, SPOCK1, SPOCK2, SPOPL, SPP1, SPPL2A, SPPL3, SPRED2, SPTLC2, SQSTM1, SRCAP, SREK1, SRGAP1, SRGAP2, SRGAP2B, SRGAP2C, SRGAP3, SRP54, SRP9, SRRM1, SRRM2, SRSF1, SRSF10, SRSF11, SRSF4, SRSF6, SRSF7, SS18, SSH1, SSH2, ST3GAL6, ST6GAL1, ST6GALNAC3, ST7L, ST8SIA4, STAG1, STAG2, STAM2, STARD13, STAT3, STAT5B, STAT6, STAU1, STIP1, STK11, STK17A, STK3, STK35, STK38, STK4, STMN1, STMN2, STMN3, STOM, STRADA, STRN, STRN3, STT3B, STX16, STX18, STX3, STX5, STX6, STX7, STXBP1, STXBP3, STXBP5L, STYXL1, SUCLG2, SUMF1, SUMO1, SUPT3H, SUPT6H, SURF4, SURF6, SUSD1, SUSD6, SV2A, SWAP70, SYK, SYN1, SYNDIG1, SYNGR1, SYNPR, SYNRG, SYP, SYT1, SYT13, SYT17, TAB2, TAC1, TAF1, TAF1C, TAF1D, TAF2, TAF3, TAF4, TAGLN3, TANC2, TANGO6, TANK, TAOK3, TAPBP, TASOR, TASOR2, TASP1, TBC1D1, TBC1D12, TBC1D14, TBC1D16, TBC1D22A, TBC1D23, TBC1D2B, TBC1D4, TBC1D5, TBC1D8, TBCK, TBL1XR1, TBXAS1, TCAF1, TCEAL2, TCEAL6, TCF12, TCF20, TDRD3, TECR, TENM1, TENT2, TENT4B, TERF2IP, TET2, TET3, TFAM, TFEB, TFEC, TFG, TGFB1, TGFBR1, TGFBR2, TGS1, THADA, THOC1, THRAP3, THY1, TIAM1, TICAM2, TIGAR, TIMP2, TIPARP, TJP1, TLE4, TLE5, TLK2, TLN1, TLR1, TLR2, TLR4, TMBIM4, TMED5, TMED9, TMEM117, TMEM123, TMEM130, TMEM131, TMEM132D, TMEM161B, TMEM163, TMEM165, TMEM243, TMEM35A, TMEM47, TMEM59L, TMEM65, TMEM87A, TMF1, TMOD3, TMPO, TMT1A, TMTC2, TNFRSF1B, TNKS, TNKS2, TNPO1, TNRC18, TNRC6A, TNRC6B, TNS3, TOB2, TOMM20, TOP1, TOP3A, TOR1AIP2, TPCN1, TPD52L2, TPI1, TPK1, TPM3, TPP2, TPR, TRA2A, TRA2B, TRAF3, TRAF6, TRAK1, TRAPPC10, TRAPPC8, TRAPPC9, TRIM13, TRIM22, TRIM23, TRIM24, TRIM25, TRIM26, TRIM27, TRIO, TRIP11, TRIP12, TRMT11, TRPC4AP, TRPM2, TRPM7, TRPS1, TRRAP, TSC22D2, TSLIG1, TSPAN14, TSPAN3, TSPAN5, TSPAN7, TSPYL4, TTBK1, TTC17, TTC27, TTC28, TTC39B, TTC7A, TUBA1A, TUBA1C, TUBA4A, TUBB2A, TUBB3, TUBB4B, TUBGCP3, TUT4, TUT7, TWSG1, TXNDC11, TXNDC12, TXNIP, TYW1, UBA6, UBAC2, UBALD2, UBAP1, UBASH3B, UBC, UBE2D2, UBE2D3, UBE2E1, UBE2E2, UBE2E3, UBE2G1, UBE2I, UBE2J2, UBE2K, UBE2R2, UBE2W, UBL3, UBN2, UBP1, UBR1, UBR2, UBR3, UBR5, UBTD2, UBXN2B, UBXN7, UCHL1, UCHL3, UGCG, UGGT2, UGP2, UHRF2, UMAD1, UNK, URGCP, USF3, USP1, USP11, USP15, USP24, USP25, USP3, USP32, USP34, USP37, USP4, USP42, USP47, USP49, USP5, USP53, USP6NL, USPL1, UTP18, UTP3, UTP6, UTRN, UTY, UVRAG, UXS1, VAC14, VAMP2, VAPA, VASP, VCF1, VCL, VDAC3, VGF, VGLL4, VIRMA, VKORC1L1, VMP1, VPS13B, VPS13C, VPS13D, VPS35, VPS35L, VPS37B, VPS54, VPS8, VRK2, VSIG4, VSIR, VTA1, VTI1A, WAC, WAPL, WASF2, WASHC1, WASHC4, WASHC5, WDFY2, WDFY3, WDFY4, WDPCP, WDR33, WDR37, WDR43, WDR59, WDR7, WDR70, WHAMM, WIPF1, WLS, WNK1, WNK3, WSB1, WWC2, WWOX, XKR6, XPO4, XPO5, XPO6, XPO7, XRCC4, XRN1, XRN2, XYLT1, YAF2, YBX1, YBX3, YEATS2, YME1L1, YTHDC1, YTHDF2, YTHDF3, YWHAG, YY1, YY1AP1, ZBTB11, ZBTB16, ZBTB20, ZBTB35, ZBTB40, ZBTB43, ZBTB44, ZBTB7A, ZC3H18, ZC3H3, ZC3H7A, ZC3HAV1, ZCCHC14, ZCCHC7, ZCCHC8, ZDHHC20, ZDHHC7, ZEB2, ZFAND3, ZFAND6, ZFC3H1, ZFHX3, ZFP36, ZFP36L1, ZFP91, ZFR, ZFX, ZFYVE16, ZKSCAN5, ZMAT2, ZMIZ1, ZMYM5, ZMYND8, ZNF117, ZNF141, ZNF148, ZNF207, ZNF251, ZNF263, ZNF277, ZNF280D, ZNF292, ZNF326, ZNF33A, ZNF37A, ZNF394, ZNF398, ZNF407, ZNF430, ZNF432, ZNF451, ZNF512, ZNF516, ZNF559, ZNF562, ZNF573, ZNF587B, ZNF592, ZNF594, ZNF595, ZNF609, ZNF611, ZNF638, ZNF644, ZNF654, ZNF655, ZNF680, ZNF706, ZNF710, ZNF718, ZNF721, ZNF75D, ZNF782, ZNF787, ZNF791, ZNF804A, ZNF814, ZNG1E, ZSCAN18, ZSWIM6
